Gene lists read by software from the paper's tables and supplementary files (Rummagene). Names were converted to human gene symbols, whatever the organism studied; row order is not kept.

Genes (13): ANPEP CD19 CD2 CD33 CD34 CD38 CD4 FCGR1A FUT4 IL3RA KIT NCAM1 TFRC
Column: fonc-14-1342998.nxml-Table_2-immunophenotype_n

Genes (7): ASXL1 KIT KMT2A NPM1 NRAS RUNX1 TP53
Column: fonc-14-1342998.nxml-Table_3-Gene_mutation_n; DataSheet_1.docx-1-Gene_mutation_n; DataSheet_1.docx-2-Gene_mutation_n

Paper: PMC10991683
